Paper: PMC11172598
Gene lists read by software from the paper's tables and supplementary files (Rummagene). Names were converted to human gene symbols, whatever the organism studied; row order is not kept.

Column: ijms-25-06215.nxml-Table_4-Group
Genes (8): ALDH1A2 COL15A1 DSCAML1 FERMT2 PTPRD SLIT3 ST18 WNK2

Column: ijms-25-06215.nxml-Table_5-Group
Genes (20): ADAMDEC1 ANGPTL4 APOE CEP55 CYP4F3 DAAM2 DLGAP5 GGT5 GINS1 IQCK NUDT6 PLEKHA4 PLOD2 PTPRG SERPINI2 SKA3 SPOCK1 SPP1 TPRG1 VIPR2

Column: ijms-25-06215.nxml-Table_6-Group
Genes (11): ADORA2A C3AR1 CHI3L1 CXCL10 FFAR3 IDO1 IL1RN ORM1 PLA2G2D TNFAIP6 TNIP3
